Paper: PMC11033280 (part 5 of 5)
Source: Rummagene, which extracts columns of genes from supplementary tables. Genes are given as human symbols even where the study used another organism, and not in the table's order.

Column: 41392_2024_1804_MOESM12_ESM.xlsx-Sheet_1-gene
Genes (1111): AASS, ABCA10, ABCA6, ABCA8, ABCA9, ABCC4, ABHD18, ABI3BP, ABL1, ABLIM1, ABR, ACACB, ACADL, ACER2, ACOT11, ACSL3, ACSM3, ACTN1, ACTN2, ACVR1, ADAM19, ADAM22, ADAMTS1, ADAMTS12, ADAMTS15, ADAMTS17, ADAMTS19, ADAMTS3, ADAMTS5, ADAMTS6, ADAMTS9, ADAMTSL1, ADAMTSL2, ADAMTSL3, ADARB1, ADGRB3, ADGRD1, ADGRL1, ADGRL3, ADH1B, ADHFE1, ADRA1B, AEBP1, AEBP2, AFAP1, AFF1, AFF3, AGAP1, AGMO, AGTR1, AHCTF1, AHCYL2, AHDC1, AK5, AKAP6, AKT3, ALDH1L1, ALDH2, ALDH6A1, ALPK2, ANGPT1, ANKH, ANKRD1, ANKRD10, ANKRD12, ANKRD28, ANKRD44, ANKRD6, ANKS1B, ANO1, ANO5, ANTXR1, ANTXR2, ANXA5, AOX1, AP3S2, APBB1IP, APCDD1, APOD, APP, ARGLU1, ARHGAP10, ARHGAP15, ARHGAP18, ARHGAP24, ARHGAP31, ARHGAP42, ARHGEF10, ARHGEF26, ARHGEF28, ARHGEF40, ARID1A, ARID5B, ARL15, ARSG, ASAP1, ASAP2, ASB3, ASPN, ASTN2, ATF7, ATOSA, ATP10D, ATP1B3, ATP2A2, ATP6V0A1, ATXN1, AVEN, AXL, AZIN2, B4GALT1, BAIAP2, BCAR1, BCAT1, BCL2, BCL6, BCL7C, BGN, BICD1, BMP2K, BMP5, BMP6, BMPER, BMPR2, C3, C7, C8orf34, CAB39L, CABLES1, CACNA1C, CACNA1D, CACNB2, CADM1, CALCRL, CAMK1D, CAMK2G, CAMKK1, CAMTA1, CAP2, CARMIL1, CASQ2, CATSPERB, CBLB, CCBE1, CCDC102B, CCDC141, CCDC3, CCDC68, CCDC7, CCDC80, CCDC88A, CCND3, CCNG2, CCSER1, CD34, CD36, CD38, CD44, CD55, CD9, CDH11, CDH13, CDH19, CDH2, CDIN1, CDK6, CDK8, CELF2, CENPP, CEP112, CEP126, CERCAM, CERS6, CFD, CFH, CGNL1, CHD7, CHD9, CHRM2, CHST9, CHSY1, CHSY3, CILP, CLCN4, CLIC5, CLIP2, CLMN, CLMP, CMKLR1, CMKLR2, CMTM8, CMYA5, CNBD1, CNKSR2, CNTN4, CNTNAP2, COL11A1, COL12A1, COL14A1, COL15A1, COL16A1, COL18A1, COL19A1, COL1A1, COL1A2, COL21A1, COL22A1, COL24A1, COL27A1, COL28A1, COL3A1, COL4A1, COL4A2, COL4A4, COL4A5, COL5A3, COL6A6, COL8A1, COLEC12, COLGALT2, CORIN, CPEB3, CPEB4, CPED1, CPQ, CPT1A, CPXM2, CRACD, CREB3L2, CREB5, CRIM1, CRISPLD2, CSRNP3, CTDSPL, CTIF, CTNNA3, CTNND2, CTTNBP2, CUBN, CYBRD1, CYP1B1, CYP4B1, CYP4X1, CYP4Z1, CYSLTR2, CYTH1, DAAM1, DAAM2, DAB2IP, DACH1, DAPK2, DCAF8, DCLK1, DCLK2, DCN, DDAH1, DDR2, DENND2A, DENND2B, DENND5B, DGKB, DGKG, DGKH, DGKI, DIAPH1, DIAPH2, DIO2, DISC1, DISP1, DLC1, DLG1, DLGAP1, DLGAP4, DMD, DNM1, DNMT1, DNMT3A, DOC2B, DOCK1, DOCK3, DOCK4, DOCK5, DOCK6, DOCK8, DOCK9, DOK5, DPF3, DPP6, DPT, DPY19L2, DPYSL3, DSCAML1, DTNA, DYNC1I1, EBF1, ECE1, ECM2, EDA, EDIL3, EDNRA, EEA1, EEF1AKMT2, EEF2K, EEIG2, EFCC1, EFEMP1, EFHD1, EFNA5, EFR3B, EGFLAM, EGLN3, EGR1, EHBP1, ELL2, ELMO1, ELN, EMP1, ENAH, ENC1, ENG, ENOX1, ENOX2, ENPP1, EPB41, EPB41L1, EPB41L3, EPB41L4A, EPHA3, EPHA4, EPHA6, EPS8, ERBB4, ERRFI1, ESR1, ESRRG, ESYT2, ETV6, EVL, EXOC6B, EXT1, EYA2, EYA4, EZR, F2R, FAM107B, FAM13A, FAM171A1, FAM20A, FAM20C, FAP, FARP1, FAT1, FAXDC2, FBLN5, FBN1, FBN2, FBXL7, FBXO40, FBXO42, FGD1, FGF10, FGF12, FGF14, FGF7, FHL1, FHL2, FHOD3, FILIP1L, FIP1L1, FKBP5, FLI1, FLRT2, FMNL2, FMNL3, FMO2, FMOD, FN1, FNBP1, FNDC1, FNIP1, FOSL2, FOXO1, FOXP2, FREM1, FRMD3, FRMD4A, FRMD4B, FRY, FSTL1, FUT8, GAB2, GABBR2, GABRB2, GALNT10, GALNT11, GALNT15, GALNT17, GALNT18, GALNT7, GAREM1, GARRE1, GAS2, GAS7, GCNT2, GFOD1, GFPT2, GFRA1, GGT5, GHR, GLI2, GLIS1, GLIS3, GLS, GLUL, GNA14, GNAI1, GPC3, GPC5, GPC6, GPHN, GPM6B, GPX3, GRAMD1B, GREB1L, GRIK4, GRK4, GRK5, GSE1, GUCY1A1, GXYLT2, HACD1, HAPLN1, HAS2, HDAC9, HECW2, HEYL, HHIP, HIF3A, HIP1, HIPK3, HIVEP2, HIVEP3, HMCN1, HMCN2, HNF4G, HPSE2, HS6ST2, HSPG2, HTR4, ICA1L, IGF1, IGF1R, IGFBP5, IGFBP7, IL15RA, IL16, IL17RD, IL1RAP, IL1RAPL1, IL6R, INPP4A, INPP4B, INSR, INTS6L, IQCJ-SCHIP1, IQGAP2, IRS2, ITGA1, ITGA10, ITGA11, ITGA5, ITGA9, ITGBL1, ITIH5, ITPR1, ITPR3, ITSN1, JAK1, JAM3, JAZF1, JCAD, JMJD1C, JPH2, KALRN, KANK2, KANSL1L, KAT2B, KAZN, KBTBD12, KCNAB1, KCND2, KCNIP1, KCNMA1, KCNMB2, KCNN3, KCNQ5, KCNS3, KCNT2, KCTD8, KIAA1217, KIAA1671, KIAA1755, KIF13B, KIF21A, KIF26B, KIF5C, KIRREL1, KIRREL3, KITLG, KLF12, KLF15, KLF6, KLF7, KLHL29, LAMA1, LAMA3, LAMA4, LAMC1, LARGE1, LBH, LCLAT1, LDB2, LDB3, LDLR, LDLRAD3, LDLRAD4, LEF1, LGR4, LHFPL2, LHFPL6, LIMS1, LINGO2, LITAF, LMCD1, LMO7, LMX1A, LOXL1, LOXL2, LOXL3, LPAR1, LPCAT2, LRCH1, LRMDA, LRP1, LRP5, LRRC8D, LRRFIP2, LRRN2, LRRTM4, LSAMP, LSP1, LTBP2, LTBP3, LTBP4, LUC7L2, LURAP1L, LUZP1, LUZP2, MACF1, MACROD2, MAGI1, MALRD1, MAMDC2, MAML2, MAML3, MAN1A1, MAN2A1, MAP1B, MAP2, MAP3K14, MAPK10, MASP1, MATN2, MB21D2, MBNL2, MBNL3, MCC, MECOM, MED12L, MEF2A, MEGF6, MEOX1, MEOX2, MET, METTL24, MFAP5, MFGE8, MGAT5, MGP, MGST1, MICAL2, MICU1, MLF1, MLIP, MMP28, MN1, MNAT1, MOB3B, MOXD1, MPRIP, MRC2, MRPS6, MSH2, MSN, MT-ATP6, MT-CO1, MT-CO2, MT-CO3, MT-CYB, MT-ND1, MT-ND2, MT-ND3, MT-ND4, MT-ND5, MTHFD1L, MTSS1, MTUS2, MUSK, MXI1, MXRA5, MYBPC3, MYH10, MYH7, MYH7B, MYL9, MYLK3, MYO10, MYO18B, MYO1D, MYO1E, MYO9B, MYOC, MYOCD, MYOF, MYOM1, MYOM2, MYOM3, MYOZ2, MYPN, NALF1, NAV1, NAV2, NAV3, NBDY, NBPF15, NCALD, NCAM1, NCAM2, NCK2, NCOA7, NCOR2, NDRG1, NDRG4, NEBL, NEDD9, NEGR1, NEO1, NES, NEXN, NFATC3, NFIB, NFIX, NFKBIZ, NGF, NHSL2, NID2, NIN, NINJ2, NKAIN3, NLGN1, NNMT, NOTCH3, NOVA1, NOX4, NPAS2, NPFFR2, NR4A1, NRCAM, NREP, NRG2, NRG3, NRIP1, NRK, NRXN3, NSD2, NTM, NTN4, NTRK2, NUAK1, NUDT4, OAF, OBSCN, OPHN1, OSBPL10, OSBPL1A, OSBPL6, OSBPL9, P3H2, PACS1, PACSIN2, PALLD, PAM, PAMR1, PAPPA, PATJ, PCDH7, PCDH9, PCED1B, PCNX2, PCOLCE2, PDE10A, PDE1C, PDE3A, PDE3B, PDE4DIP, PDE5A, PDE7A, PDE7B, PDGFA, PDGFD, PDGFRA, PDK4, PDLIM3, PDLIM5, PDLIM7, PDS5B, PDXK, PDZRN3, PDZRN4, PEAK1, PER3, PHACTR1, PHLDB1, PID1, PIEZO2, PIP4K2A, PITPNM2, PKD1, PKNOX2, PKP2, PLA2G5, PLA2R1, PLAGL1, PLCB1, PLCB4, PLCE1, PLCH1, PLCL1, PLCXD3, PLD1, PLD5, PLEKHA1, PLEKHA2, PLEKHA6, PLEKHG1, PLEKHH2, PLIN2, PLPP1, PLS3, PLXDC1, PLXDC2, PLXNC1, PMEPA1, POGZ, POSTN, PPARG, PPM1B, PPP1R12B, PPP1R13B, PPP1R9A, PPP2R2B, PRAG1, PRELP, PRICKLE1, PRICKLE2, PRKAA2, PRKAG2, PRKAR1B, PRKCE, PRKCH, PRKG1, PROCR, PRR16, PRR5, PRR5L, PRRX1, PRRX2, PRSS23, PRTG, PTCH2, PTEN, PTGIR, PTGIS, PTPDC1, PTPN13, PTPRD, PTPRJ, PTPRM, PTPRS, PTPRT, PXDN, PXDNL, QSER1, QSOX1, RAB31, RAB8B, RABGAP1L, RABGEF1, RAD51B, RAI1, RAI2, RALGPS1, RANBP17, RAP1GAP2, RAPGEF4, RAPGEF5, RAPGEF6, RARB, RARRES1, RASGRF2, RASSF4, RBFOX1, RBM20, RBM24, RBMS3, RBPMS, RCAN2, RELN, RERG, RET, REV3L, RFLNB, RFTN1, RFTN2, RGL1, RGS17, RGS5, RGS6, RHOBTB3, RHOJ, RHPN2, RIMS1, RIN2, RIPOR3, RND3, RNF122, RNF144A, RNF150, RNF152, RNF217, RNF24, ROBO1, ROBO2, RPH3AL, RPS6KA2, RTN4, RUNX1, RUNX2, RXRG, RYR2, RYR3, SAMD12, SAMD4A, SAMD5, SAMHD1, SARNP, SCARA5, SCN5A, SCN7A, SCUBE2, SDC2, SDK1, SDK2, SEC14L1, SEMA3C, SEMA5A, SEMA6D, SERPINE1, SERPINE2, SERPING1, SESTD1, SEZ6L, SGCD, SGCG, SGIP1, SH3D19, SH3PXD2A, SH3PXD2B, SHANK2, SHISA6, SHISA9, SHROOM3, SHROOM4, SIPA1L1, SIPA1L3, SKI, SKIL, SLC16A6, SLC19A2, SLC1A3, SLC20A1, SLC22A15, SLC24A3, SLC25A12, SLC2A13, SLC38A2, SLC41A2, SLC44A2, SLC44A5, SLC4A4, SLC4A7, SLC4A8, SLC6A1, SLC7A8, SLC8A1, SLCO2B1, SLCO3A1, SLF2, SLIT3, SMAD3, SMAD6, SMIM14, SMOC2, SMURF2, SNCAIP, SNED1, SNRPN, SNTB1, SOBP, SORBS1, SORBS2, SORCS1, SOX5, SPAAR, SPATA6, SPATS2L, SPECC1, SPECC1L, SPHKAP, SPIRE1, SPOCK1, SPON1, SPRY4, SPSB1, SREBF1, SRGAP1, SRL, SRPX2, SSC5D, SSH1, SSH2, SSX2IP, ST3GAL1, ST3GAL2, ST3GAL3, ST3GAL4, ST7, ST8SIA1, STAT3, STEAP2, STK3, STK33, STON2, STXBP6, SULF1, SULF2, SUPT3H, SUSD6, SVEP1, SVIL, SYBU, SYNDIG1, SYNJ2, SYNPO2, SYT17, SYTL2, SYTL4, TACC2, TANC1, TANC2, TANK, TBX18, TBX20, TC2N, TEAD2, TECRL, TENM2, TENM3, TENM4, TERF2IP, TESK2, TFDP2, TFPI, TGFB1, TGFBR3, TGM2, THBS1, THBS4, THRB, THSD4, THSD7A, TIAM1, TIMM23B, TIMP3, TIPARP, TJP1, TJP2, TLL2, TLN2, TMEFF2, TMEM108, TMEM114, TMEM117, TMEM132C, TMEM144, TMEM163, TMEM44, TMEM71, TMEM87B, TMTC1, TMTC2, TNC, TNNI3K, TNNT2, TNRC6C, TNS1, TNS3, TNXB, TOP6BL, TP63, TPCN1, TPM1, TPM4, TRABD2B, TRDN, TRERF1, TRHDE, TRIM9, TRIO, TSC22D1, TSC22D3, TSHZ2, TSHZ3, TSPAN18, TSPAN5, TTC3, TTC7B, TTN, TULP4, TUSC3, TWIST2, TXNRD1, UACA, UAP1, UBASH3B, UBE2E2, UBE2G1, UBTD1, UGGT2, UNC5B, UNC5C, USP33, USP53, USP54, UST, VASH2, VAV3, VCAN, VCL, VEGFC, VEGFD, VGLL3, VIT, VOPP1, VPS53, WASF1, WIPF2, WNK1, WNK2, WNT9A, WTIP, WWP1, XG, XKR6, XPR1, XYLT1, YWHAZ, ZBTB16, ZBTB46, ZBTB7C, ZBTB8A, ZC3H12C, ZDHHC21, ZEB1, ZEB2, ZFAND3, ZFAND5, ZFHX3, ZFHX4, ZFPM2, ZNF365, ZNF385D, ZNF420, ZNF423, ZNF438, ZNF704, ZNF804B, ZNF827, ZNHIT6, ZNRF1, ZSWIM4
